Paper: PMC8627512
Source: Rummagene, which extracts columns of genes from supplementary tables. Genes are given as human symbols even where the study used another organism, and not in the table's order.

Column: 41419_2021_4405_MOESM1_ESM.docx-2-Gene
Caption: 1–4 and control siRNA (siGENOME Non-Targeting siRNA #5) were purchased from Dharmacon (Supplementary Table **S1**)  Supplementary Information File
Genes (7): B2M, CXCL1, CXCL6, IL12A, IL6, MAP3K21, TNFSF15

Column: 41419_2021_4405_MOESM2_ESM.xlsx-UP_WT_8_vs_WT_t0-Gene_names
Caption: Next, to determine cellular mechanisms responsible for the identified MLK**4**  Table S4
Genes (97): AAGAB, ACIN1, AHNAK, AKAP13, ARHGEF12, ARHGEF2, ATM, ATXN7L3B, BCL7C, BCLAF1, C1orf35, CARD11, CCDC102A, CENPC, CHAMP1, CLASRP, CLIC4, CRTC2, CTPS1, CYBC1, DFFA, EDC4, EIF2B5, EIF3K, ENO1, ESF1, FAM174C, FNIP2, GON4L, HCFC1, HMGA1, HP1BP3, HSPBP1, HTT, IFI16, IL18, ITGB4, ITPRID2, LIMCH1, MAP2, MAP3K21, MAST4, MDC1, MPRIP, MREG, MTCL1, MVD, MYO18A, NAP1L1, NCAPG, NCAPH2, NCBP3, NDRG1, NECTIN2, NELFE, NFKB1, NIBAN2, NUCKS1, NUCLEOLIN, NUMA1, OGFR, PABIR1, PCBP1, PHLDB2, PLEKHA7, PPAN, PRP4K, PSMD4, PTK7, RAD51AP1, RBM15, RO60, RRBP1, RREB1, SAMHD1, SETD2, SLC4A1AP, SON, SOWAHB, SPIN1, SRRM1, SRRM2, SRSF6, TAF15, TCOF1, TMEM238, TNRC18, TP53BP1, TRIM28, TTI1, TTYH3, UBXN7, UNC13D, WDR44, WNK1, XPC, ZC3H13

Column: 41419_2021_4405_MOESM2_ESM.xlsx-DOWN_WT_t8_vs_WT_0-Gene_names
Caption: Next, to determine cellular mechanisms responsible for the identified MLK**4**  Table S4
Genes (195): ABCF1, ACSS2, ADAR, ADD1, AFDN, AGFG1, AHNAK, AKAP10, ANKLE2, ANKRD17, ANLN, ARHGEF12, ARHGEF16, ARID1A, ARID4B, ARL6IP6, ASPM, ASPSCR1, ATXN2, ATXN2L, BAG3, BPTF, C1orf116, CAST, CBX8, CCDC86, CCDC9, CDC25B, CDCA3, CDK13, CENPF, CEP55, CHAMP1, CHTF18, CIAPIN1, CLCC1, CLIP1, CLIP2, CNOT12, COL17A1, CTNND1, CTTN, DBNL, DHX57, DIS3L2, DSP, DST, EEF1D, EHD1, EHD4, EIF2B4, EIF4G1, EIF5B, EPB41L2, EPS8, EPS8L2, EXOC1, FIP1L1, FLNB, FOXK1, FTSJ3, FXYD3, GSDMD, GTF2I, GTPBP1, H1-4, HAT1, HCFC1, HJURP, HMGA1, HNRNPA2B1, ILRUN, IRS2, ITPRID2, KIAA1143, KIF11, KIF13B, KIF21A, KIF5B, KLC2, LAD1, LAMTOR1, LARP4B, LEMD3, LIMA1, LIMCH1, LRRC47, LRRFIP1, MAGED2, MAP2K2, MAP4, MAP7D1, MAPK1, MARCKS, MAVS, MCM3, MECP2, MIOS, MKI67, MRTFB, MTA1, MYBBP1A, MYH14, NCF2, NCOR2, NIBAN2, NOLC1, NOP2, NPM1, NUMA1, NUP153, NUP214, NUSAP1, OSBPL3, OTUD7B, OXSR1, PACSIN3, PAICS, PARD3, PARD6B, PCBP1, PDCD11, PDLIM1, PDLIM5, PDZD2, PHACTR4, PPP1R13L, PRKD2, PRRC2C, PTPN2, PUM1, PXN, RAD51AP1, RANBP1, RANBP3, REPS1, REXO4, RMDN2, RPL14, RPP38, RPRD1B, RPS5, RPUSD2, RRP8, SCFD1, SEC31A, SEPTIN7, SEPTIN9, SET, SH3BP1, SLC44A2, SLC4A1AP, SMARCA1, SMNDC1, SNAP23, SORBS2, SOWAHC, SOX13, SPTBN1, SPTY2D1, SRRM2, SRRT, SSB, STMN1, SYNRG, TBC1D2, TCOF1, TGFB1I1, THOC2, THRAP3, TJP2, TNS3, TOP2A, TPD52, TPX2, TRIM29, TRIM33, TRIO, TRMT1L, TTK, TUBGCP3, UBAP2L, UBE4B, UHRF1, USP15, USP42, WDR44, WDR75, WIZ, XRCC1, ZC2HC1A, ZC3HAV1, ZMYND8, ZNF106, ZYX

Column: 41419_2021_4405_MOESM2_ESM.xlsx-UP_MLK4KD_t8_vs_MLK4KD_t0-Gene_names
Caption: Next, to determine cellular mechanisms responsible for the identified MLK**4**  Table S4
Genes (59): ABCF3, ADAMTS12, ADD3, AHNAK, ANK3, ANLN, ASH1L, CAD, CASP8AP2, CAVIN1, CBX3, CD44, CHAMP1, CLIC4, CTTN, EML4, FNBP4, HEATR5B, HMGA1, HSPB1, IL18, LZTS3, MAP3K2, MAP3K21, MAP7D1, MCM3AP, MDC1, NELFE, NUCKS1, NUMA1, PHLDB1, PI4KB, PLEKHG3, PRKRA, PRRC2A, PSMD4, PTPN2, RAB11FIP1, RAD51AP1, RALGPS2, RPL12, RSF1, SETD1A, SP100, SPAG1, SPECC1L, SRRM2, SRSF6, TAF15, TOP2B, TP53BP1, TRIM28, TRIP11, UNG, VPS13A, VPS50, XPC, ZC3H4, ZZZ3

Column: 41419_2021_4405_MOESM2_ESM.xlsx-DOWN_MLK4KD_t8_vsMLK4KD_t0-Gene_names
Caption: Next, to determine cellular mechanisms responsible for the identified MLK**4**  Table S4
Genes (109): AFDN, AHNAK, AKAP13, ANKLE2, ANKRD17, ANP32B, AP3D1, ARFGEF2, ARHGEF16, ASPSCR1, ATXN2, ATXN2L, BAG3, C1orf116, CCDC86, CDC16, CDCA3, CDK13, CENPF, CHTF18, CIAPIN1, CLCC1, CNOT12, CNOT2, COL17A1, CTNND1, DIS3L2, DST, EFNB1, EHD1, EHD4, EIF2AK2, EIF2B4, EIF4G1, EPS8L2, EYA3, FIP1L1, FLNB, GTF2I, GTPBP1, GTSE1, H1-4, HMGA1, HP1BP3, ILF3, ITPRID2, KRTCAP2, LAD1, LAMTOR1, LARP1, LMNA, LMO7, MAGED2, MAP2, MAP4, MARCKS, MEPCE, MGA, MKI67, MRTFB, MYBBP1A, NCF2, NOLC1, NOP2, NUMA1, NUP153, NUP35, NUSAP1, OAS3, PAICS, PDCD11, PDLIM1, PDLIM5, PLEKHA7, POLR1F, PRKCI, PRPF3, PUM1, PXN, RACGAP1, RAD51AP1, RANBP1, RANBP2, RBMS2, RPAP1, RPL14, SDK1, SEC61B, SET, SH3BP1, SLC4A1AP, SPTBN1, SPTY2D1, STMN1, TCOF1, THRAP3, TMEM41B, TNS3, TOR1AIP2, TP53BP1, TPD52, TRIM29, TRIM33, TRIP12, UBAP2L, USP36, USP42, WDR44, ZCCHC8
